Paper: PMC6745866
Gene lists read by software from the paper's tables and supplementary files (Rummagene). Names were converted to human gene symbols, whatever the organism studied; row order is not kept.

Column: CAM4-8-5673-s008.xlsx-Supplementary_Table_S3-Supplementary_Table_S3_List_of_the_48_tumor_related_genes_and_regions_included_in_our_targeted_sequencing_panel
Caption: patients. FFPE tumor tissues, peripheral blood and OECs were also sampled when possible (Figure **S1**)  Click here for additional data file
Genes (48): IDH1, STK11, ERBB2, AKT1, FGFR3, KIT, MPL, CDH1, APC, BRAF, HNF1A, PDGFRA, GNAS, PTPN11, MET, FGFR1, EGFR, NPM1, SMARCB1, CDKN2A, FLT3, ABL1, KRAS, FGFR2, JAK2, ERBB4, JAK3, NOTCH1, ALK, FBXW7, PIK3CA, HRAS, CTNNB1, CSF1R, VHL, PTEN, SMO, RET, KDR, TP53, NRAS, GNA11, MLH1, ATM, SRC, RB1, GNAQ, SMAD4

Column: CAM4-8-5673-s008.xlsx-Supplementary_Table_S5-Unnamed_5
Caption: patients. FFPE tumor tissues, peripheral blood and OECs were also sampled when possible (Figure **S1**)  Click here for additional data file
Genes (43): IDH1, FBXW7, ALK, CDH1, SRC, TP53, PDGFRA, GNA11, KDR, ERBB2, SMARCB1, FGFR1, FGFR3, CTNNB1, PTEN, MLH1, JAK3, ERBB4, BRAF, SMO, AKT1, MPL, JAK2, NOTCH1, CDKN2A, GNAS, PIK3CA, HRAS, RET, APC, KIT, PTPN11, RB1, ATM, MET, FGFR2, KRAS, FLT3, NRAS, CSF1R, SMAD4, EGFR, ABL1
